Paper: PMC12145280
Gene lists read by software from the paper's tables and supplementary files (Rummagene). Names were converted to human gene symbols, whatever the organism studied; row order is not kept.

Column: 248_2025_Article_2562.nxml-Table_3-Sites; 248_2025_2562_MOESM3_ESM.docx-0-Code
Genes (5): C3, C5, DIO2, C4A, C2
